Paper: PMC10024721
Gene lists read by software from the paper's tables and supplementary files (Rummagene). Names were converted to human gene symbols, whatever the organism studied; row order is not kept.

Column: 41467_2023_37227_MOESM8_ESM.xlsx-Figure_1a-Unnamed_1
Genes (156): FST, SDC4, LAMB1, LAMA5, FAM3C, TIMP1, TWSG1, MAT2B, ITIH2, CLN5, DKK1, APOH, IGFBP4, INHBB, COCH, BTD, LRP8, HLA-C, CNPY2, AGRN, TFRC, HDGF, DAG1, CSF1, CCN2, NBL1, LAMC1, ERP29, TPP1, SIL1, HMGB2, C1QBP, PDIA6, TGFB1, FN1, VAPB, APOA2, ORM1, CRIM1, SLPI, TGFB2, ISG15, ERP44, NUDT9, APOB, SERPINA10, HTRA1, PPIB, QSOX1, GRN, CD59, IFI30, TFPI, PROS1, FBN1, HABP2, PVR, HMGB1, SERPINA1, PPT1, SFPQ, SCPEP1, ALCAM, SERPINF1, EDN1, AHSG, PPIA, XPNPEP1, ACAA1, FURIN, RCN1, CWC27, AFP, RELN, AMBP, GOLM1, QSOX2, NID1, APOM, VASN, P3H1, RCN3, STC2, BCAP31, VWA1, SYK, EXTL2, F11R, ATRN, ASAH1, MSLN, HMCN2, COPA, KNG1, SUMF2, C1R, FSTL1, CXCL8, SMPDL3A, TIMP2, LTBP1, TOR1B, CPT1C, APOC1, IL18, APOE, BMP1, LCN2, TYRP1, MYDGF, KTN1, CCN1, C6orf58, GGH, IGFBP3, THRB, APOC3, NPC2, NRP1, APOA1, DKK3, GDF15, ADAM9, PPIL1, P4HB, UXS1, FABP5, ANXA2, LAMB2, GPC1, CXCL3, MSH2, NUCB2, CALR, MIF, SAA4, SMOC1, CTSV, B3GALT4, CRTAP, CD320, APLP2, CXCL5, SERPINF2, NUCB1, EPHA7, EFNA1, PLOD3, NENF, LTBP3, WIF1, CALU, CCL20, FBN2, GPC3, SGCE

Column: 41467_2023_37227_MOESM8_ESM.xlsx-Figure_3e-Unnamed_2
Genes (9): SORD, EXTL2, GSN, SMPDL3A, KRT10, CXCL2, ERO1A, COPA, AHSG

Column: 41467_2023_37227_MOESM8_ESM.xlsx-Supplementary_Figure_3l-Unnamed_2
Genes (9): GSN, NAXE, KRT10, AHSG, SMPDL3A, CXCL2, EXTL2, SORD, ERO1A
